Paper: PMC4039747
Gene lists read by software from the paper's tables and supplementary files (Rummagene). Names were converted to human gene symbols, whatever the organism studied; row order is not kept.

Column: 12864_2013_Article_6076.nxml--Human_ortholog
Caption: subset of our candidates by sequencing a second allele or by complementation testing (Table **1**)  Coding DNA Sequence (CDS) identifications of let- genesMCM4DYNC1H1ROCK1MTORAURKAPIK3C3FOXF2CREB3L3NKAPCACNB2DHX33DDX27AARSPDSS1NARSFARSATCF3QKIPTCHD1KPNB1UTP14CNAT10NCBP1POLR3CAP1M1ESPL1CDC27NUP160NCAPD3WDR12SUCOAFG3L2CENPCPTCD3TNNC1ARID1AZFHX3, ZFHX4PUF60TRIOISL2DNAJC15NDUFS3INTS1SF3B3DBR1POLR2EPRPF4BRORCAHCYPICALMTIMM44MED18CCNE1
Genes (52): NCBP1, ESPL1, CCNE1, WDR12, ISL2, QKI, NARS1, PTCD3, ARID1A, NAT10, TRIO, DYNC1H1, DDX27, DBR1, DNAJC15, PTCHD1, NCAPD3, ROCK1, PDSS1, POLR2E, NUP160, KPNB1, INTS1, TIMM44, CACNB2, DHX33, NDUFS3, RORC, CREB3L3, MCM4, NKAP, AARS1, SUCO, AP1M1, CENPC, AURKA, PRP4K, FOXF2, TCF3, AHCY, POLR3C, MTOR, UTP14C, PUF60, TNNC1, SF3B3, PIK3C3, FARSA, AFG3L2, MED18, PICALM, CDC27
